Paper: PMC5247791
Gene lists read by software from the paper's tables and supplementary files (Rummagene). Names were converted to human gene symbols, whatever the organism studied; row order is not kept.

Column: f1000research-5-10464.nxml--Gene
Caption: DC genes were found. Interestingly, all DCPs were differential correlations gained in tumors ( **Table 1**)  DCPs – cancer (* key drivers)CACYBPDHFRFGFR2HNRNPRSEPHS1TRPM3ZSCAN18
Genes (5): AK2 ANP32E CCDC7 CENPN NIPAL2

Column: f1000research-5-10464.nxml--Gene_1
Caption: DC genes were found. Interestingly, all DCPs were differential correlations gained in tumors ( **Table 1**)  DCPs – cancer (* key drivers)CACYBPDHFRFGFR2HNRNPRSEPHS1TRPM3ZSCAN18
Genes (7): CACYBP DHFR FGFR2 HNRNPR SEPHS1 TRPM3 ZSCAN18
